Paper: PMC13229975
Source: Rummagene, which extracts columns of genes from supplementary tables. Genes are given as human symbols even where the study used another organism, and not in the table's order.

Column: Table_2.xlsx-Euk_Mca_vs_Mpu-Unnamed_6
Genes (255): AARD ACSM3 ACSM5 ADA2 ADGRE1 AIM2 AKAP7 ALOX15 AMPD1 AMPH ANXA2R AOAH APOBEC3A APOBEC3F APOBEC3G APOBEC3H APOL1 APOL3 APOL6 APOLD1 ATP10A AXL BATF2 BATF3 BRCA2 BST2 BTC BTN3A3 C17orf67 C1R C2 C2orf66 C3AR1 C4orf33 CABYR CACNA1I CARD16 CASK CASP1 CCDC194 CCL8 CD274 CD69 CD80 CDC25A CDK18 CEACAM1 CENPH CFB CFH CHODL CKB CLDN23 CLEC7A CLIP3 CMPK2 CNTN4 CPXM1 CRYZL2P-SEC16B CXCL10 CXCL12 CXCL9 DAPP1 DEPTOR DHRS9 DKK1 DPY19L2 EGF EIF3CL ELANE ENDOD1 EPHB2 EPSTI1 ETV7 EXOC3L1 FAM90A1 FBXO39 FCGR2C FGD2 FIGN FLNC FRAS1 FSCN3 FXYD6 FYB1 FZD2 GALM GAS2 GBP1 GBP2 GBP3 GBP4 GBP5 GCA GIMAP4 GMPR GPNMB GPR155 GPR27 GRIP2 HEPH HERC5 HERC6 HESX1 HGD HHLA2 HNF4G HPSE HSH2D IDO1 IDO2 IFI44 IFI44L IFI6 IFIH1 IFIT1 IFIT3 IFITM1 IFITM2 IFITM3 IGFBP4 IL10RA IL15RA IL17RD INA ISG15 ISG20 ITIH3 JADE2 JSRP1 KCNA3 KIAA1671 KIR2DL4 KLB KLF15 KLK10 KRT15 KRT7 KRTAP5-7 L3MBTL4 LCA5 LGALS3BP LIPE LOC102724560 LPAR3 LRATD2 LRRC3B LRRC55 LRRIQ3 LVRN LY6E LYSMD2 LYVE1 MAMDC2 MLKL MSR1 MX1 MX2 MYPN NCOA7 NDST3 NEURL3 NEUROG3 NEXN NKAIN1 NPR2 NUP210L NUPR1 NUTM2D OAS1 OAS3 OR2M4 OTOF P2RY8 PARP15 PARPBP PAX5 PCDHAC2 PCDHB5 PCSK1 PDGFRL PLA2G4A PLEKHA4 PLEKHH1 PPM1K PRKCE PSMB9 PTGFRN QRFP RAB30 RAB3C RBM43 RFPL2 RGPD6 RGS5 RHNO1 RIGI RNF144A RNF213 RSAD2 RTN4R RTP4 RUFY4 RXFP1 SAMD9 SAMD9L SAMHD1 SAMSN1 SCLT1 SDS SDSL SECTM1 SELL SERF1B SERPINB9 SERPING1 SIGLEC1 SIGLEC11 SIGLEC16 SLC18A1 SLC2A5 SLC38A5 SMTNL1 SP110 STAP1 SYCP2L SYNE2 SYT2 TAGAP TECTA TLDC2 TLR10 TLR3 TMEM150B TMEM229B TNFSF10 TNFSF13B TRANK1 TRIM14 TRIM22 TRIM5 TRPM8 TSPAN5 TUBA8 TYSND1 UBE2L6 UBQLNL USP18 VANGL2 VWA7 XRN1 ZBP1 ZNF107 ZNF296 ZP3

Column: Table_2.xlsx-Euk_Mpu_vs_Mgo-Unnamed_6
Genes (291): AARD ABCG1 ACSM5 ADA2 ADCY7 ADGRE1 ADPRH AIM2 AKAP7 ALOX15 AMPH ANXA2R APOBEC3A APOBEC3B APOBEC3F APOBEC3G APOBEC3H APOL1 APOL2 APOL3 APOL6 ASB12 ATP10A AXL BANK1 BATF2 BDKRB2 BLVRA BRDT BST2 BTC BTN3A3 C17orf67 C19orf38 C1S C2 C2orf66 C3AR1 C4orf33 CACNA1D CACNA1I CARD16 CASK CASP1 CAVIN1 CCL2 CCL28 CCL7 CCL8 CCR1 CD163 CD274 CD86 CFB CFH CGAS CHRM3 CKB CLDN23 CMPK2 COL27A1 CP CXCL10 CXCL16 CXCL9 CYP2J2 DDX60L DHRS9 DKK1 DNAH12 EGF EIF3CL ELANE EN2 ENDOD1 ENPP2 EPHB2 EPSTI1 ERAP2 ERVW-1 ESCO2 ETV7 EXOC3L1 EXOSC9 FAM90A1 FBXO6 FCGR2C FGD2 FRRS1 FXYD6 FYB1 FZD5 GALM GBP1 GBP3 GBP4 GBP5 GCA GMPR GPNMB GPR150 GPR155 GRIP2 HERC5 HERC6 HESX1 HLA-C HMX2 HNF4G HPSE HS3ST1 HSH2D IDO1 IFI27 IFI35 IFI44 IFI44L IFI6 IFIH1 IFIT1 IFIT2 IFIT3 IFITM1 IFITM2 IFITM3 IGFBP4 IHO1 IL15RA IL17RD IL2RB IL4I1 INA IRF5 ISG15 ISG20 JADE2 JPH2 KCNC1 KCNIP3 KDM6A KIAA1671 KIR2DL4 KLK10 LGALS3BP LOC102724594 LRRC3B LRRC55 LRRIQ3 LY6E LYNX1 LYSMD2 MACROH2A2 MDK MEOX2 MGAT4C MLKL MNDA MSMO1 MSR1 MUC1 MUC6 MVB12B MX1 MX2 MYCBPAP MYO1H MYPN MYT1 NCOA7 NDST3 NEK5 NEXN NIM1K NKAIN1 NRN1 NT5C3A NUPR1 OAS1 OAS3 OASL OR52I2 OTOF PAK5 PAMR1 PARP10 PARP14 PARP15 PAX5 PCDHAC2 PCDHGA2 PCDHGA6 PCSK1 PDE3A PDGFRL PHACTR4 PLA2G4A PLA2G7 PLEKHA4 PLEKHH1 PLSCR1 PNPT1 POF1B POMGNT2 PPFIA2 PPM1K PRKAG2 PRKCE PROCR PRTN3 PSMB9 PSTPIP2 PTGFRN PWP2 RAB39A RAB7B RBM43 RGPD1 RIGI RIMS4 RIPK4 RIPOR3 RNF144A RNF213 RSAD2 RTL5 RTP4 RUBCN RXFP1 SACK1D SAMD9 SAMD9L SAMHD1 SAMSN1 SCLT1 SDS SDSL SECTM1 SELL SERF1B SERPING1 SHFL SIDT1 SIGLEC1 SIGLEC11 SLC16A13 SLC30A10 SLC38A5 SLFN12 SMTNL1 SNCAIP SP110 STAP1 STAT1 STIMATE STIMATE-MUSTN1 STON2 SYNE2 SYT2 TAGAP TAP1 TBC1D19 TDRD7 TEDDM1 TLR3 TMEM150B TMEM171 TMEM229B TMEM62 TNFRSF10D TNFRSF11A TNFSF10 TNFSF13B TRANK1 TRIM14 TRIM22 TRIM25 TRIM31 TRIM5 TRIM7 TSPAN1 TYMP UBA7 UBE2L6 USP18 UTS2 XRN1 ZACN ZBTB42 ZKSCAN3 ZNF185 ZNF23

Column: Table_2.xlsx-Euk_Mpu_vs_Mab-Unnamed_6
Genes (1601): AARD ABCB9 ABCG1 ABCG2 ABHD15 ABRAXAS1 ABTB2 ACAP1 ACAT2 ACOT11 ACP3 ACP4 ACSM5 ACSS2 ACVRL1 ADAM22 ADAMTS12 ADAP2 ADAR ADGRB1 ADGRE1 ADM ADORA2B ADPRH ADRA2B ADRB1 ADSS1 AFAP1L1 AGBL4 AGMAT AHDC1 AIDA AIM2 AK4 AK5 AKAP7 ALAS1 ALDH18A1 ALDH1A2 ALDH3A2 ALDOC ALG5 ALKBH5 ALMS1 ALOX15 ALOX5AP ALPL AMACR AMBP AMER1 AMIGO1 AMOT AMOTL1 AMOTL2 AMPH ANGPTL4 ANK2 ANKDD1B ANKEF1 ANKFY1 ANKRD29 ANKRD33B ANKRD34B ANKRD36 ANKRD36B ANKRD36C ANKRD37 ANKRD63 ANKS6 ANKZF1 ANO7 ANOS1 ANXA10 ANXA2R AP4E1 APOA1 APOBEC3A APOBEC3C APOBEC3F APOBEC3G APOC1 APOE APOL1 APOL2 APOL3 APOL6 APOLD1 AQP9 ARC ARFGEF3 ARHGAP20 ARHGAP25 ARHGAP31 ARHGEF10L ARHGEF6 ARK2C ARL6 ARLN ARMCX1 ARPIN ART3 ASAH1 ASAH2B ASB13 ASB15 ASPNAT ATL1 ATP10A ATP10D ATP1A2 ATP1B1 ATP1B4 ATRIP ATXN7 AURKB AVIL AXL AZU1 B3GALT4 B3GNT5 B4GALNT1 BACE2 BANK1 BANP BARX1 BATF BATF2 BBS1 BBS12 BCAR1 BCL11A BCL7A BDKRB2 BDNF BEND5 BHLHE40 BICDL1 BIRC3 BLTP3A BLZF1 BNIP3 BNIP3L BOK BPGM BPI BRCA2 BRI3BP BRICD5 BRSK1 BST2 BTC BTK BTN3A1 BTN3A2 BTN3A3 C11orf96 C14orf132 C14orf93 C17orf58 C17orf67 C1GALT1 C1orf115 C1orf226 C21orf91 C2orf72 C2orf92 C3orf52 C4orf33 C5AR1 C5orf58 C5orf63 C9 CABLES2 CABYR CACNA1D CACNA1I CACNA2D3 CACNB4 CACNG4 CALB2 CALD1 CAMK1D CAMK2B CAMK2N1 CAMKMT CAP2 CARD16 CARD6 CARMIL1 CASK CASKIN2 CASP1 CASP10 CASP3 CASP5 CASP7 CASP8 CAVIN1 CBFA2T3 CBR1 CBX6 CCDC146 CCDC150 CCDC170 CCDC188 CCDC194 CCDC200 CCDC27 CCDC87 CCDC93 CCL1 CCL2 CCL22 CCL28 CCL7 CCL8 CCN2 CCNB1IP1 CCND3 CCNE1 CCNE2 CCNG1 CCNG2 CCR1 CCR7 CCSAP CD14 CD163 CD1C CD274 CD2AP CD300A CD38 CD48 CD52 CD70 CD79A CD79B CD83 CD84 CD9 CDADC1 CDC25A CDC42EP4 CDC6 CDCA2 CDCA5 CDCA7 CDCA7L CDCP1 CDH23 CDHR1 CDHR5 CDK15 CDK5R1 CDT1 CEBPE CECR2 CENPI CENPM CENPW CEP164 CEP55 CEP70 CEP85L CERKL CERS1 CES4A CETP CFAP184 CFAP410 CFAP96 CFB CFH CGAS CGNL1 CHD1L CHML CHMP5 CHODL CHPF CHST3 CHST7 CILK1 CKAP4 CKS2 CLDN1 CLDN23 CLEC2B CLEC5A CLEC7A CLIC5 CLIP3 CLK1 CLN8 CLU CMPK2 CMTR1 CNKSR3 CNN3 CNOT2 CNP CNR1 CNTNAP3 COCH COL18A1 COL1A1 COL27A1 COL6A5 COL8A2 COLGALT2 COQ2 COXFA4L2 CPEB3 CPM CPNE5 CRABP2 CREB3L1 CREB5 CRIP3 CRISPLD2 CRYBG3 CRYM CRYZL2P-SEC16B CSF2RB CSGALNACT1 CSTB CTBP2 CTSG CTSL CUEDC1 CXCL10 CXCL9 CXCR4 CXCR5 CYB561 CYP27A1 CYP27B1 CYP2J2 CYP51A1 CYP7A1 CYS1 CYSLTR1 DACT3 DAPP1 DCBLD2 DCDC2 DDIT4 DDR2 DDTL DDX3Y DDX41 DDX60 DDX60L DEGS1 DENND2B DENND5A DEPP1 DGCR6L DGLUCY DHCR7 DHFR DHRS9 DHX58 DIAPH3 DIPK1A DIPK2A DISC1 DKK1 DLGAP3 DLX4 DMRT2 DNAH8 DNAI4 DNAJB13 DNAJB7 DNAJC5B DNAJC6 DOC2B DOCK3 DOCK7 DPCD DPYSL2 DPYSL3 DPYSL4 DRAM1 DRAP1 DRD4 DSC2 DTL DTNA DTX3L DTX4 DUSP1 DUSP10 DUSP2 DYNC2I1 DYNLT1 DYRK3 DZIP1 E2F1 E2F2 EBP ECRG4 EDA EEF1A2 EEF1AKMT3 EEF2 EEPD1 EFNA3 EFNA5 EGF EGLN1 EGLN3 EGR1 EHBP1 EHD2 EHD4 EHF EIF2AK2 EIF2AK3 EIF4E3 EIF4EBP1 ELANE ELAPOR2 EML5 ENAH ENDOD1 ENO1 ENO2 ENPP1 ENPP2 ENTHD1 EOMES EPAS1 EPB41L1 EPHA2 EPHA7 EPHB2 EPHB3 EPHX4 EPOP EPSTI1 ERAP2 ERCC2 ERCC4 ERG28 ERO1A ERRFI1 ESCO2 ESYT2 ESYT3 ETV7 EXOC3L1 EXOSC9 F2 F3 FA2H FABP4 FADS1 FADS2 FAM110B FAM111B FAM117B FAM120C FAM135B FAM13A FAM153A FAM162A FAM8A1 FANCE FANCF FAP FASN FBP1 FBXL8 FBXO2 FBXO39 FBXO6 FCGR1A FCMR FDFT1 FDPS FECH FEM1C FFAR2 FGD2 FGFBP2 FGR FHDC1 FICD FKBPL FLNB FLT1 FLT3LG FMN1 FNBP1L FNIP2 FOLR3 FOSB FOXD4L1 FOXD4L4 FOXM1 FOXQ1 FRAS1 FUCA1 FZD4 GAB3 GABRA4 GADD45B GAL GAL3ST2 GALM GALNT12 GALR3 GALT GAPDH GAS2L3 GATM GBE1 GBP1 GBP2 GBP3 GBP4 GBP5 GCA GCNT2 GDF15 GEM GFI1 GFRA2 GIMAP2 GIMAP4 GINS4 GJB2 GJB7 GLDC GLIS2 GLRX GLT8D2 GM2A GMPR GNA15 GNB4 GNG3 GNLY GNRH1 GOLGA6L9 GOLGA7B GOLGA8A GOLGA8B GOLGA8J GOLGA8M GPAT4 GPC1 GPC3 GPC4 GPC6 GPI GPM6B GPNMB GPR132 GPR137B GPR141 GPR146 GPR153 GPR157 GPR158 GPR160 GPR180 GPR25 GPR27 GPR61 GPR88 GPRC5A GPRC5B GRAMD1B GREM1 GRHL1 GRIP2 GRK5 GSDMD GSX2 GYS1 H1-0 H1-2 H1-3 H2AC13 H2AC6 H2BC21 H3C6 H4C8 HACD4 HAP1 HARBI1 HAVCR1 HCAR2 HCAR3 HDDC3 HELB HELLS HELQ HELZ2 HEPH HERC5 HERC6 HESX1 HEXA HFE HGF HILPDA HINT2 HIVEP2 HK2 HLA-DQA2 HMBS HMGB2 HMGCR HMGCS1 HMX3 HNF4G HOOK1 HOXA10 HOXA13 HPRT1 HPSE HS3ST1 HSD17B12 HSD17B7 HSD3B7 HSH2D HSPA1A HSPA2 HSPB3 HSPB7 HSPB9 HSPG2 HTR1F HUNK HYAL1 HYAL3 IBA57 ICAM1 ICOSLG ID1 IDI1 IDO1 IFI16 IFI35 IFI44 IFI44L IFI6 IFIH1 IFIT1 IFIT2 IFIT3 IFIT5 IFITM1 IFITM2 IFITM3 IFNB1 IFT56 IFT74 IGDCC3 IGFBP2 IGSF9 IKBIP IL12RB1 IL15RA IL17RD IL17RE IL1R2 IL37 IL7R ILDR2 IMMP2L IMPDH1 IMPG2 INA INHBB INHBE INKA1 INSIG1 INSIG2 IPMK IQCJ-SCHIP1 IQGAP3 IRF1 IRF5 IRF6 IRF7 IRF8 ISG15 ISG20 ISLR2 ISM1 ISM2 ISYNA1 ITGA11 ITGA4 ITGA6 ITGAM ITIH2 ITIH4 JADE2 JAK2 JAM2 JPH1 JUN KALRN KAT2B KAZN KCNA10 KCNA2 KCNC3 KCNJ1 KCNJ15 KCNK2 KCNK9 KCNMA1 KCNN3 KCNQ3 KCTD11 KCTD15 KDM2B KDM3A KDM4B KDM4C KDM6B KHDRBS2 KIAA1210 KIAA1549 KIAA1671 KIAA1755 KIFC1 KIR2DL3 KIR2DL4 KIRREL1 KLF15 KLF2 KLF4 KLF7 KLHDC7B KLHL20 KLHL21 KLHL23 KLHL31 KLHL6 KLK10 KLK4 LACC1 LAG3 LAMA3 LAMC2 LANCL3 LAP3 LDHA LDLR LGALS3 LGALS3BP LGALSL LGI2 LIG4 LIPA LIPG LITAF LNPEP LNPK LOC102724560 LOC102724594 LONP1 LONRF1 LONRF3 LOX LOXHD1 LOXL4 LPL LPO LRCH1 LRP2BP LRRC25 LRRC27 LRRC28 LRRC39 LRRC3B LRRC4 LRRC46 LRRIQ3 LRRK2 LSM10 LSM2 LTBP3 LY6E LYSMD2 LYZ MACROH2A2 MAF MAFA MAFF MAGEF1 MAK MAMDC4 MAMLD1 MAP10 MAP2 MAP2K1 MAP3K15 MAPK7 MAPRE3 MARCKS MAS1 MATK MBNL2 MCEMP1 MCM2 MCM6 MCOLN3 MED13L MED25 MEF2C MEFV MEGF10 MEIOB MELTF MEPE METRNL METTL4 MEX3B MFGE8 MGAT4C MGAT5 MIB2 MICA MICB MIDEAS MIMS1 MKI67 MKS1 MLC1 MLKL MLXIP MMAA MMAB MME MMP2 MMP24 MMP7 MMRN2 MOAP1 MOB3C MOV10 MPP2 MRAP2 MREG MRPS14 MRPS18C MSMO1 MSRB1 MSS51 MT1E MT1F MT1G MT1X MTHFD1L MTHFD2L MTURN MTUS1 MUC19 MVB12B MVD MVK MVP MX1 MX2 MXI1 MYB MYBL2 MYBPH MYC MYCBPAP MYCL MYD88 MYH11 MYO15A MYO5B MYOCOS MYOZ2 N4BP1 N4BP3 NADK NAGK NAPA NAPRT NAV2 NBPF10 NBPF19 NCAPG NCAPG2 NCAPH NCEH1 NCF4 NCOA7 NCR3 NCR3LG1 NDRG1 NEBL NEDD9 NEK9 NEU4 NEUROG3 NEXMIF NEXN NFKB1 NGLY1 NIPAL1 NKAIN1 NLRC5 NLRP3 NMB NME7 NMI NMNAT2 NMUR1 NOCT NOD2 NOG NOS1AP NOTCH4 NPC1 NPIPB12 NPIPB4 NPPC NPTX1 NPTX2 NPY1R NQO1 NR1D1 NR1H3 NR4A2 NR4A3 NRARP NRN1 NRSN2 NSUN7 NT5C3A NUDCD1 NUMBL NUP58 OAS1 OAS2 OAS3 OASL OAT OAZ3 OLFML2B OLR1 OR1F1 OR2B11 OR4A16 ORC6 OTOF OTUD1 OTULINL P2RX7 P2RY1 P4HA1 P4HA2 PABIR3 PABPC4 PARD6G PARP10 PARP12 PARP14 PARP15 PARP4 PARP9 PARVB PASK PAX5 PBX3 PBX4 PCDH11X PCDH12 PCDH18 PCDH20 PCDH7 PCDHAC2 PCDHGC5 PCK2 PCOLCE2 PDCD1LG2 PDE4D PDE7B PDE9A PDGFB PDGFRB PDGFRL PDK1 PDK3 PDLIM2 PDXK PDXP PEG10 PELO PENK PER1 PEX11A PEX12 PEX5L PFKP PGAM1 PGAP1 PGGHG PGK1 PGM1 PHACTR4 PHAF1 PHEX PHF11 PHF24 PHGDH PHLDA3 PI4K2B PIGA PIH1D2 PIK3IP1 PIM1 PIM3 PIP5K1B PITX1 PKIB PKMYT1 PLA1A PLA2G4A PLA2G4B PLAAT2 PLAU PLCE1 PLEKHA4 PLEKHA7 PLEKHA8 PLEKHH1 PLIN2 PLIN4 PLOD2 PLPP6 PLPP7 PLS1 PLSCR1 PLSCR2 PLXNB3 PLXND1 PMEL PML PNCK PNMA2 PNOC PNPLA3 PNPT1 PNRC1 POF1B POFUT4 POMZP3 POP5 POPDC1 POU4F1 POU4F2 PPAN PPARD PPARG PPFIA4 PPM1K PPME1 PPP1R27 PPP1R3A PPP1R3B PPP2R2C PPP2R5B PPP4R4 PRAME PRELID2 PRIMA1 PRKD2 PRKD3 PRKG1 PRLR PRMT7 PROCR PROK2 PRR32 PRR5 PRR7 PRSS22 PRSS53 PRTN3 PRXL2B PSMB10 PSMB8 PSMB9 PSME2 PSRC1 PSTPIP2 PTGDR PTGFRN PTK7 PTPN13 PTPRF PTPRO PTTG1 PUS10 PUS7L PXYLP1 PYGL QNG1 RAB17 RAB20 RAB33A RAB39A RAB5IF RAB6B RAD9A RALGAPA2 RALGDS RARA RASD2 RASGEF1C RASGRP2 RASGRP3 RASL11A RASSF4 RASSF5 RAX RAX2 RBCK1 RBM15 RBM20 RBM43 RBMS2 RCAN2 RDH10 RDH13 REL RELT RET RFX5 RGCC RGL1 RGPD1 RGPD6 RGS13 RGS20 RGS4 RHCE RHCG RHOH RHOQ RHPN1 RIGI RIMKLA RIN2 RINL RIOK3 RIPK3 RIPOR3 RLF RNASE2 RNASET2 RNF135 RNF144A RNF208 RNF213 RNF31 RNMT ROBO2 ROBO4 ROR1 ROR2 RORA RORB RP1L1 RPA4 RPL3 RPL5 RPP25 RPS6KL1 RRAGD RRM2 RRP1 RSAD2 RSPH4A RSPO2 RTKN RTKN2 RTL5 RTN4IP1 RTN4R RTP4 RUBCN RUFY4 RUMY1 RUMY2 RUMY4 RUNX1T1 RXFP1 RXRA RYBP S100A10 S100A12 S100A8 S100A9 SACK1D SACK1G SAMD10 SAMD9 SAMD9L SAMHD1 SAP30 SBK3 SC5D SCAMP5 SCD SCD5 SCLT1 SCN3B SCRG1 SCUBE1 SDC1 SDS SDSL SEC24A SECISBP2L SECTM1 SELL SEMA3A SEMA3D SEMA3F SEMA4A SEMA4D SERPING1 SERTAD2 SFRP1 SGIP1 SGK1 SGSM1 SHANK3 SHC4 SHCBP1 SHE SHFL SHISA2 SHISA3 SHISA7 SHLD3 SHROOM3 SIGLEC1 SIGLEC9 SIK1 SIX1 SIX3 SLAMF6 SLAMF9 SLC12A2 SLC12A8 SLC16A1 SLC16A10 SLC18A1 SLC22A10 SLC22A16 SLC22A23 SLC22A25 SLC22A4 SLC25A20 SLC25A28 SLC25A29 SLC25A36 SLC26A9 SLC27A3 SLC29A3 SLC2A1 SLC2A12 SLC2A3 SLC2A5 SLC30A3 SLC35E1 SLC35F1 SLC35F2 SLC41A2 SLC48A1 SLC67A1 SLC6A12 SLC6A7 SLC6A8 SLC7A2 SLC7A5 SLCO4A1 SLCO4C1 SLCO5A1 SLFN12 SLFN5 SLFNL1 SLN SMCHD1 SMCO4 SMO SMPDL3A SMS SMTNL1 SNAI1 SNAI3 SNAP25 SNAP91 SNAPC1 SNN SNRNP25 SNTA1 SNX2 SNX20 SNX21 SNX25 SNX33 SOWAHC SOX13 SP110 SP140L SP9 SPAG4 SPAG5 SPAG9 SPATA13 SPATA32 SPATA46 SPATS2L SPDYA SPIRE1 SPRY1 SPTBN5 SRBD1 SRGAP2 SRGAP2B SRGAP2C SSB ST18 ST3GAL6 ST6GALNAC3 ST8SIA1 STAC2 STAP1 STAR STAT1 STAT2 STAT4 STATH STC2 STEAP1 STEAP2 STIMATE STIMATE-MUSTN1 STING1 STRBP STUM STX17 SULF2 SULT1A1 SULT4A1 SUSD3 SV2B SV2C SYDE1 SYK SYN2 SYNE2 SYNGR1 SYNPO2 SYP SYT3 SYT7 SYTL4 TAGAP TAMALIN TAP1 TAP2 TATDN3 TBC1D2 TBC1D3F TBC1D3L TBX15 TBX2 TCAF2 TCEAL9 TCF15 TCF24 TCF7L1 TCP11L2 TDO2 TDRD7 TDRD9 TEFM TENT5C TESC TESK2 TEX14 TF TFEB TFEC TFR2 TFRC TGFB3 TGFBR1 TGFBR3 TGM3 TGM5 THBS1 THEMIS2 THRA TICRR TIE1 TIFA TIMP3 TIMP4 TIPE2 TJP1 TK1 TKFC TLCD3A TLDC2 TLR3 TM2D2 TM4SF19 TM6SF1 TMC1 TMCO2 TMEM106A TMEM114 TMEM145 TMEM150B TMEM150C TMEM156 TMEM171 TMEM215 TMEM216 TMEM217 TMEM219 TMEM229B TMEM45A TMEM51 TMEM53 TMEM62 TMEM79 TMEM97 TNFAIP2 TNFRSF10D TNFRSF18 TNFRSF1B TNFRSF9 TNFSF10 TNFSF13B TNFSF14 TNFSF15 TNFSF9 TNIP2 TNK2 TNNT1 TNS1 TOR1AIP1 TOR1B TP53INP2 TPD52 TPI1 TPSB2 TRADD TRAF1 TRAFD1 TRANK1 TREM1 TRHR TRIM14 TRIM21 TRIM22 TRIM25 TRIM26 TRIM34 TRIM38 TRIM5 TRIM54 TRIM56 TRIM58 TRIM6 TRIM68 TRIM69 TRIM9 TRMT1L TSC22D3 TSEN15 TSHZ1 TSHZ2 TSNARE1 TSPAN12 TSPAN13 TSPAN33 TSPAN5 TSPYL5 TTC21A TTC38 TTC8 TTC9 TTYH2 TUBA1A TYMP TYMS UACA UAP1 UBA7 UBE2L6 UBQLNL UBTD2 UCP2 UFSP1 ULK4 UNC5B UNC93B1 UPP1 UPRT UQCC5 USP12 USP18 USP37 UTS2 VDAC1 VEGFA VGLL4 VILL VIM VIPR2 VKORC1 VLDLR VPS13A VPS37B VSIG10L VSNL1 VWA7 VWF WAS WDR45B WEE1 WHRN WNT16 WNT4 WNT5A WNT5B WNT9A WSB1 WWC1 XAF1 XIRP1 XKR8 XRN1 YEATS2 YOD1 YPEL1 ZBED1 ZBP1 ZBTB1 ZBTB10 ZBTB20 ZBTB25 ZBTB42 ZBTB7C ZBTB8A ZC3HAV1 ZC3HAV1L ZDHHC12 ZDHHC15 ZFR2 ZFYVE9 ZNF107 ZNF23 ZNF280D ZNF292 ZNF302 ZNF322 ZNF337 ZNF365 ZNF367 ZNF385B ZNF395 ZNF396 ZNF436 ZNF441 ZNF470 ZNF503 ZNF599 ZNF618 ZNF619 ZNF654 ZNF665 ZNF684 ZNF704 ZNF711 ZNF823 ZNFX1 ZSWIM5
